Paper: PMC12799555
Source: Rummagene, which extracts columns of genes from supplementary tables. Genes are given as human symbols even where the study used another organism, and not in the table's order.

Column: mmc1.xlsx-Supplemental_Table_1-Unnamed_1
Genes (11): CYP1A2, CYP2E1, GSTM3, NAT2, AKR1D1, CYP1B1, AKR1E2, FMO5, NAT1, AKR1A1, AKR1B10

Column: mmc1.xlsx-Supplemental_Table_1-Unnamed_2
Genes (12): SLCO1B3, SLC22A2, SLC29A1, SLC22A6, ABCB1, SLC28A3, SLCO2B1, SLC22A8, ABCC2, ABCC1, ABCG2, SLC29A2

Column: mmc1.xlsx-Supplemental_Table_1-Unnamed_3
Genes (6): STAT3, PPARA, NR1I3, PPARG, NR1I2, NFKB1

Column: mmc1.xlsx-Supplemental_Table_1-Unnamed_4
Genes (5): IL10, IL6, NOS2, TNF, TGFB2

Column: mmc1.xlsx-Supplemental_Table_1-Unnamed_6
Genes (6): HPRT1, ACTB, TFRC, PPIB, PGK1, GUSB

Column: mmc1.xlsx-Design_Data-CODESET_SUMMARY
Genes (40): SLC22A2, CYP1A2, PGK1, ABCC1, NFKB1, NAT2, NOS2, SLC29A1, ACTB, AKR1E2, SLCO1B3, AKR1D1, IL10, ABCG2, SLCO2B1, SLC28A3, GSTM3, PPIB, PPARA, FMO5, ABCB1, TGFB2, TFRC, TNF, CYP2E1, STAT3, SLC29A2, GUSB, ABCC2, IL6, PPARG, NR1I3, CYP1B1, AKR1A1, AKR1B10, SLC22A6, HPRT1, NAT1, NR1I2, SLC22A8

Column: mmc2.pdf-0-Unnamed_1
Genes (8): TNF, NAT1, IL1B, IL6, CYP2E1, GSTM3, NFKB1, SLCO2B1

Column: mmc2.pdf-4-Unnamed_1
Genes (9): TNF, IL6, PPARA, TGFB2, NOS2, IL1B, FMO5, SLC29A1, GSTM3
